Paper: PMC10364623
Source: Rummagene, which extracts columns of genes from supplementary tables. Genes are given as human symbols even where the study used another organism, and not in the table's order.

Column: mmc1.xlsx-L_Fig_S4A_-_IP_YFP-TCEAL-Unnamed_5
Caption: are significantly enriched on YFP-UTR. Selected proteins are annotated. See also Figure S1 and **Table S1**  Table S1. Proteomic data, related to Figures 1D, 3A, 3F, 3G, 5F, 6C, S1A, S4A, and S5F(A) Label-free interactome analysis of YFP pulldown fractions from worm lysate (YFP-UTR vs. YFP-STOP). Components of the BAG6 quality control complex, proteasomes and molecular chaperones such as sHSPs, HSP-1 and TRiC/CCT are significantly enriched on YFP-UTR. Related to Figure 1D.(B) Label-free interactome analysis of YFP-UTR mRNA (vs. YFP-STOP) (see STAR Methods), showing enrichment of GCN-1, BAG6 complex, CCR4/NOT and sHSPs on YFP-UTR. Related to Figure 3A.(C) Label-free interactome of GCN-1 by anti-FLAG pulldown from lysates of worms expressing endogenous 3xFLAG-GCN-1 relative to lysates from untagged animals. Known interactors of GCN-1 were co-immunoprecipitated, as well as components of the CCR4/NOT and BAG6 complex. Related to Figure 3F.(D) Label-free proteome analysis of polysome fractions of young (day 0) gcn-1(nc40) mutant worms relative to polysome fractions of day 0 wild-type animals reveals reduced recruitment of the CCR4/NOT complex to ribosomes in gcn-1(nc40) mutants. Related to Figure 3G.(E) Label-free total proteome analysis of young (day 0) gcn-1(nc40) mutant nematodes relative to day 0 wild-type animals. Related to Figures 5D and S5G.(F) Label-free total proteome analysis of aged (day 6) gcn-1(nc40) mutant nematodes relative to day 6 wild-type animals. Related to Figures 5D and S5G.(G) Insoluble proteome analysis using label-free quantification in young (day 0) gcn-1(nc40) mutant nematodes relative to day 0 wild-type nematodes. Related to Figures 5D and S5G.(H) Insoluble proteome analysis using label-free quantification in aged (day 6) gcn-1(nc40) mutant nematodes relative to day 6 wild-type nematodes reveals an increased insolubility of TMD proteins upon GCN-1 dysfunction. Related to Figures 5D and S5G.(I) Label-free proteome analysis of polysome fractions of aged (day 6) gcn-1(nc40) mutant worms relative to polysome fractions of age-matched wild-type animals reveals reduced recruitment of HSP-1 and TRiC/CCT to ribosomes in gcn-1(nc40) mutants. Related to Figure 5E.(J) Label-free proteome analysis of polysome fractions from HEK293T cells treated with G418 and CC-885 to induce readthrough, relative to polysome fractions of untreated cells. Readthrough leads to the recruitment of the BAG6 machinery and ribosome stalling sensors ZAK, EDF1 and GCN1. Related to Figure 6C.(K) Label-free proteome analysis of YFP-UTR expressing nematodes compared to YFP-STOP expressing animals reveals induction of sHSPs. Related to Figure S1A.(L) Label-free interactome analysis of YFP-TCEAL by anti-YFP pulldown from HEK293T lysate. YFP expressing cells were used as control. Components of the BAG6 quality control complex are significantly enriched on YFP-TCEAL. Related to Figure S4A
Genes (1736): AAAS AAMP AAR2 AASDHPPT AASS AATF ABCB10 ABCD3 ABCE1 ABCF1 ABCF2 ABHD10 ACACA ACBD3 ACBD6 ACIN1 ACLY ACOT7 ACOT9 ACP1 ACSL3 ACTG1 ACTL6A ACTN4 ACTR2 ACTR3 ACTR8 ADAR ADH5 ADI1 ADIPOR2 ADO ADSS2 AEN AFG2A AFG3L2 AHCTF1 AHCY AHSA1 AIFM1 AIMP1 AIMP2 AIP AK1 AKAP8 AKAP8L ALDH18A1 ALDH1A2 ALDH1B1 ALDH3A2 ALDOA ALG5 ALYREF AMD1 AMPD2 ANAPC7 ANKHD1 ANKLE2 ANKS1A ANP32A ANXA11 ANXA6 ANXA7 AP2A1 AP2A2 AP2B1 AP2M1 AP3B1 AP3D1 AP3M1 AP3S1 API5 APOOL APPBP2 AQR ARC ARCN1 ARF4 ARFGAP1 ARGLU1 ARID2 ARID4B ARL1 ARL6IP4 ARMC6 AS3MT ASCC2 ASCC3 ASNS ASS1 ATAD1 ATAD2 ATAD3A ATF3 ATOX1 ATP13A1 ATP1A1 ATP1B3 ATP2A2 ATP5F1A ATP5F1B ATP5F1C ATP5IF1 ATP5MG ATP5MK ATP5PO ATP6V0A1 ATP6V1A ATP6V1B2 ATP6V1C1 ATP6V1H ATPAF1 ATRX ATXN10 ATXN2L AUP1 AURKA AURKB BAG2 BAG3 BAG5 BANF1 BAZ1A BAZ1B BCAS2 BCCIP BCKDK BCLAF1 BCS1L BDH1 BIRC6 BLVRA BMS1 BOP1 BPNT1 BRD2 BRD7 BRIX1 BSG BTAF1 BTF3 BUB1 BUB3 BYSL BZW1 C1QBP C1orf35 C8orf33 CA8 CACYBP CAD CALR CALU CAND1 CANX CAPRIN1 CAPZA1 CAPZA2 CAPZB CARHSP1 CARM1 CARS1 CASP3 CBR1 CBS CBX1 CBX3 CBX5 CCAR2 CCDC124 CCDC47 CCDC6 CCDC97 CCNB1 CCNL1 CCNT1 CCT2 CCT3 CCT4 CCT5 CCT6A CCT7 CCT8 CDC16 CDC20 CDC25A CDC34 CDC40 CDC45 CDC5L CDC6 CDK11B CDK12 CDK2 CDK5 CDK9 CEBPZ CENPV CEP170 CERS2 CFL1 CFL2 CGN CHAF1A CHAMP1 CHCHD3 CHD1 CHD1L CHD4 CHD7 CHEK1 CHERP CHORDC1 CIAO1 CIAO2B CIAPIN1 CIP2A CISD2 CKAP2 CKAP4 CKAP5 CKB CLINT1 CLK1 CLPB CLPP CLPTM1 CLPX CLTA CLTC CLUH CMPK1 CMTR1 CNN3 CNOT1 CNOT3 CNOT8 CNP COASY COIL COPA COPB1 COPB2 COPE COPG1 COPG2 COPS2 COPS3 COPS4 COPS6 COQ6 COQ8A COX4I1 COX6C COXFA4 CPNE3 CPOX CPSF1 CPSF2 CPSF3 CPSF4 CPSF6 CPSF7 CPVL CRKL CRNKL1 CS CSDE1 CSE1L CSK CSNK1E CSNK2A2 CSRP2 CSTB CSTF1 CTBP1 CTH CTNNA1 CTNNB1 CTNND1 CTPS1 CTPS2 CTR9 CTTN CUL1 CUL2 CUL3 CUL4B CWF19L1 CYB5A CYB5R3 CYC1 CYFIP1 CYP51A1 DAD1 DAP3 DARS1 DBN1 DCAF13 DCAF7 DCD DCP1A DCP2 DCTN2 DCTPP1 DCUN1D5 DDB1 DDOST DDX1 DDX10 DDX17 DDX18 DDX20 DDX21 DDX23 DDX24 DDX27 DDX31 DDX39A DDX39B DDX41 DDX46 DDX47 DDX49 DDX5 DDX50 DDX52 DDX54 DDX56 DDX6 DEGS1 DEK DENR DHCR7 DHFR DHX15 DHX30 DHX33 DHX36 DHX38 DHX9 DIAPH1 DIMT1 DIS3 DKC1 DMAP1 DNA2 DNAAF5 DNAJA1 DNAJA2 DNAJA3 DNAJB1 DNAJB11 DNAJB12 DNAJB6 DNAJC10 DNAJC11 DNAJC2 DNAJC7 DNAJC8 DNM1L DNM2 DNMT1 DNPEP DNTTIP2 DOCK7 DPM1 DPYSL2 DPYSL3 DRG1 DSG2 DSP DSTN DTL DTYMK DUT DYNC1H1 DYNC1LI1 DYNLT1 EBNA1BP2 ECD ECHDC1 ECI2 ECT2 EDC3 EDC4 EEF1B2 EEF1D EEF1G EEF2 EEFSEC EFTUD2 EHD4 EIF1AD EIF2A EIF2AK2 EIF2B1 EIF2B2 EIF2B3 EIF2B4 EIF2B5 EIF2D EIF2S1 EIF2S2 EIF3A EIF3B EIF3D EIF3E EIF3F EIF3G EIF3H EIF3I EIF3K EIF3L EIF3M EIF4A1 EIF4A2 EIF4A3 EIF4B EIF4E EIF4EBP1 EIF4G1 EIF4G2 EIF4H EIF5 EIF5B EIF6 ELAVL1 ELOB ELOC ELP1 EMC1 EMC2 EMC7 EMC8 EMD EMG1 ENO1 EPPK1 EPRS1 ERCC6L ERH ERLIN2 ERO1A ERP44 ESYT1 ESYT2 ETF1 EWSR1 EXOC8 EXOSC10 EXOSC4 EXOSC7 FADS1 FADS2 FAF2 FAIM FAM120A FAM91A1 FANCI FAR1 FARSA FARSB FASN FASTKD4 FAU FBL FBXO22 FECH FEN1 FHL1 FHL2 FHL3 FIP1L1 FKBP10 FKBP3 FKBP4 FKBP8 FLNA FLNB FLNC FMR1 FN3KRP FOSB FOXK2 FRG1 FTSJ3 FUBP1 FUBP3 FUS FXR1 FXR2 G3BP1 G3BP2 G6PD GADD45B GALK1 GANAB GAPDH GAPVD1 GAR1 GART GATAD2A GCLC GCLM GCN1 GEMIN2 GEMIN4 GEMIN5 GET3 GET4 GFPT1 GGCT GIGYF2 GIPC1 GJA1 GLMN GLO1 GLOD4 GLRX3 GLRX5 GLS GLUL GMDS GMPS GNAS GNB1L GNL1 GNL2 GNL3 GOLGA4 GOPC GPATCH4 GPATCH8 GPD1L GPD2 GPHN GPI GPR50 GRB2 GRHPR GRWD1 GSPT1 GSR GSTM3 GSTP1 GTF2B GTF2I GTF3C1 GTF3C3 GTF3C4 GTF3C5 GTPBP1 GTPBP4 H1-0 H1-1 H1-10 H1-2 H1-3 H3-7 H4C1 HACL2 HADHA HADHB HAX1 HCCS HCFC1 HDAC1 HDAC2 HDGF HDGFL2 HDGFL3 HDLBP HEATR1 HECTD1 HELLS HERC4 HEXIM1 HGH1 HK1 HK2 HLA-A HLTF HM13 HMGA1 HMGCS1 HMGN1 HMOX2 HNRNPA0 HNRNPA2B1 HNRNPA3 HNRNPAB HNRNPC HNRNPD HNRNPDL HNRNPF HNRNPH1 HNRNPH2 HNRNPH3 HNRNPK HNRNPL HNRNPLL HNRNPM HNRNPR HNRNPU HNRNPUL1 HPRT1 HSD17B10 HSD17B12 HSD17B4 HSDL2 HSP90AA1 HSP90AB1 HSP90B1 HSPA14 HSPA4 HSPA5 HSPA6 HSPA8 HSPA9 HSPB1 HSPBP1 HSPD1 HSPH1 HUWE1 HYOU1 IAH1 IARS1 IARS2 IDH3B IFIT5 IFRD1 IGF2BP1 IGF2BP2 IGF2BP3 IK IKBKG ILF2 ILF3 IMMT IMP3 IMP4 IMPDH1 IMPDH2 INA INTS1 INTS11 INTS9 IPO11 IPO4 IPO5 IPO7 IPO8 IQGAP1 IRAK1 IRS2 IRS4 ISOC1 ISOC2 ITPA ITPK1 JUN JUP KARS1 KATNA1 KCTD15 KDM1A KDM2A KDM3B KDM5C KEAP1 KHDRBS1 KHSRP KIF11 KIF1A KIF20A KIF22 KIF2A KIF2C KIF4A KIF5B KIFBP KIFC1 KIN KLHDC10 KNTC1 KPNA1 KPNA2 KPNA3 KPNB1 KRI1 KRR1 KRT18 KRTCAP2 KTN1 LANCL1 LANCL2 LARP1 LARP4 LARP4B LARP7 LARS1 LARS2 LAS1L LBR LCLAT1 LDHA LDHB LETM1 LIG3 LIN7C LLGL1 LMAN1 LMNA LMNB1 LMNB2 LONP1 LPCAT1 LRPPRC LRRC40 LRRC41 LRRC47 LRRC59 LSM12 LSM14A LTN1 LTV1 LUC7L LUC7L2 LUC7L3 LUZP1 LYAR MACROH2A1 MACROH2A2 MAD2L1 MAFB MAGED1 MAGED2 MAGOHB MAGT1 MAK16 MANF MAP2K1 MAP2K2 MAP4 MAPK1 MAPK3 MAPRE2 MARCKS MAT2A MAT2B MATR3 MCCC1 MCCC2 MCL1 MCM2 MCM3 MCM4 MCM5 MCM6 MCM7 MCMBP MCTS1 MCU MDC1 MDH1 MDN1 METTL13 MFAP1 MIA3 MIF MKI67 MKLN1 MMS19 MOCS2 MORC3 MORF4L1 MOV10 MPHOSPH10 MPI MRE11 MRI1 MRPL37 MRPL38 MRPL39 MRPL44 MRPS10 MRPS11 MRPS14 MRPS16 MRPS2 MRPS22 MRPS23 MRPS25 MRPS27 MRPS28 MRPS31 MRPS34 MRPS35 MRPS5 MRPS6 MRPS7 MRPS9 MRTO4 MSH2 MSH6 MSI1 MSTO1 MT-CO2 MTA2 MTDH MTFP1 MTHFD1 MTHFD1L MTPAP MTPN MTR MTREX MVB12A MYBBP1A MYC MYD88 MYEF2 MYH10 MYH9 MYL6 MYO1B MYO1C MYO1D NAA10 NAA15 NAA25 NAA35 NACA NAMPT NAP1L1 NASP NAT10 NAXE NBN NCAPD2 NCAPD3 NCAPG NCAPH NCBP1 NCKAP1 NCLN NCOA5 NDUFA5 NDUFA6 NDUFB9 NDUFS1 NDUFS2 NDUFS3 NEFL NEFM NEK7 NELFA NGDN NHP2 NIFK NIP7 NKAP NKRF NKTR NMD3 NME1 NOB1 NOC2L NOC3L NOC4L NOL10 NOL11 NOL6 NOLC1 NONO NOP14 NOP16 NOP2 NOP56 NOP58 NOSIP NPEPPS NPM1 NPM3 NRDC NSA2 NSF NSUN2 NSUN5 NT5DC2 NTPCR NUCKS1 NUCLEOLIN NUDC NUDCD1 NUDT10 NUDT16L1 NUDT21 NUFIP2 NUMA1 NUP107 NUP133 NUP153 NUP155 NUP160 NUP188 NUP205 NUP210 NUP214 NUP35 NUP43 NUP54 NUP62 NUP85 NUP88 NUP93 NUP98 NVL NXF1 OAT ODR4 OGA OGFR OGT OPA1 ORC1 ORC4 ORC5 OSBPL8 OSGEP OTUB1 OXSR1 P4HB PA2G4 PABPC4 PAICS PAK2 PAK4 PALLD PARD3 PARK7 PARP1 PAXBP1 PBDC1 PBK PC PCBP1 PCBP2 PCID2 PCM1 PCMT1 PCNA PCYT1A PDCD10 PDCD11 PDCD4 PDCD6 PDCD6IP PDE12 PDE6D PDHX PDIA3 PDIA6 PDLIM5 PDS5A PDS5B PDXDC1 PEF1 PEG10 PELO PES1 PFAS PFDN2 PFDN6 PFKFB3 PFKL PFKM PFKP PFN1 PFN2 PGAM1 PGAM5 PGK1 PGLS PGRMC1 PHB1 PHB2 PHF5A PHF6 PHGDH PHIP PIGS PIK3C2A PIK3R4 PIN1 PIN4 PINX1 PITHD1 PITPNB PKM PKN2 PKP2 PLAA PLCG1 PLEC PLK1 PLPBP PLRG1 PLS3 PM20D2 PMPCB PMS1 PMVK PNN PNO1 POFUT1 POLA1 POLA2 POLD1 POLD2 POLDIP2 POLDIP3 POLE POLE3 POLR1A POLR1B POLR1C POLR1F POLR2A POLR2B POLR2C POLR2E POLR2G POLR2H POLR2L POLR3A POLRMT POP1 POP7 POR PPA1 PPA2 PPAT PPIA PPIB PPIE PPIG PPIH PPIL1 PPIL2 PPIL4 PPM1G PPME1 PPP1CB PPP1CC PPP2CA PPP2R1A PPP2R2A PPP2R5D PPP4C PPP5C PPP6R1 PPP6R3 PRC1 PRDX1 PRDX2 PRDX3 PRDX4 PRDX6 PREB PRKAG1 PRKCD PRKCSH PRKDC PRKRA PRMT1 PRMT3 PRMT5 PRP4K PRPF19 PRPF31 PRPF38A PRPF38B PRPF4 PRPF40A PRPF6 PRPF8 PRPS2 PRPSAP2 PRRC2C PSIP1 PSMA1 PSMA3 PSMA4 PSMA5 PSMB1 PSMC1 PSMC2 PSMC3 PSMC4 PSMC5 PSMC6 PSMD1 PSMD10 PSMD11 PSMD12 PSMD13 PSMD14 PSMD2 PSMD3 PSMD4 PSMD6 PSMD7 PSMD8 PSMD9 PSME1 PSME2 PSME3 PSMG1 PSPC1 PTBP1 PTBP3 PTCD3 PTGES3 PTK2 PTMA PTPN1 PTPN11 PUF60 PUM3 PURA PUS1 PWP1 PWP2 PYCR2 PYCR3 PYGL QKI QRICH1 QTRT2 RAB10 RAB14 RAB18 RAB21 RAB2A RAB3GAP2 RAB5C RAB7A RACGAP1 RACK1 RAD21 RAD50 RADX RAE1 RAF1 RALY RAN RANBP1 RANBP2 RANBP3 RANGAP1 RARS1 RAVER1 RBBP4 RBBP6 RBBP7 RBM10 RBM12 RBM12B RBM14 RBM15 RBM17 RBM22 RBM25 RBM28 RBM39 RBM4 RBM45 RBM6 RBM7 RBM8A RBMX RBMX2 RCC1 RCC2 RCL1 RCN1 RCN2 RECQL RFC1 RFC2 RFC3 RFC5 RHOT2 RIF1 RING1 RIOK1 RIOX2 RIPK1 RIPK2 RLIM RNF114 RNF123 RNF2 RNF40 RNF5 RNMT RNPEP RNPS1 RO60 RP9 RPA1 RPA2 RPA3 RPF1 RPF2 RPL10 RPL10A RPL11 RPL12 RPL13 RPL14 RPL15 RPL18 RPL18A RPL19 RPL21 RPL22 RPL23 RPL23A RPL24 RPL27 RPL27A RPL28 RPL29 RPL3 RPL30 RPL31 RPL32 RPL34 RPL35 RPL35A RPL36 RPL36AL RPL37A RPL38 RPL4 RPL5 RPL6 RPL7 RPL7A RPL7L1 RPL8 RPL9 RPLP1 RPLP2 RPN1 RPN2 RPP30 RPS11 RPS12 RPS13 RPS14 RPS15 RPS15A RPS16 RPS17 RPS18 RPS19 RPS2 RPS20 RPS21 RPS23 RPS24 RPS25 RPS27 RPS28 RPS29 RPS3 RPS3A RPS4X RPS5 RPS6 RPS6KA1 RPS6KA3 RPS6KB1 RPS7 RPS8 RPS9 RPSA RRM1 RRP1 RRP12 RRP15 RRP1B RRP7A RRP9 RRS1 RSF1 RSL1D1 RSRC1 RSRC2 RTCA RTCB RTF2 RTRAF RUFY1 RUVBL1 RUVBL2 SACS SAE1 SAFB SAFB2 SAMHD1 SAMM50 SAP18 SAP30BP SARM1 SARNP SART1 SATB2 SBDS SCAMP3 SCD SCML2 SCRIB SCYL1 SDAD1 SDE2 SDF2L1 SDHA SDHB SEC13 SEC22B SEC23A SEC23B SEC23IP SEC24A SEC24B SEC24C SEC31A SEC63 SEH1L SERBP1 SERPINB6 SERPINH1 SESN2 SF3A1 SF3A2 SF3A3 SF3B1 SF3B2 SF3B3 SF3B4 SF3B5 SF3B6 SFPQ SFSWAP SFXN1 SFXN4 SGTA SH3GL1 SH3GLB1 SHC1 SIAH1 SIRT5 SKIC3 SKIC8 SKP1 SKP2 SLC16A1 SLC1A5 SLC25A1 SLC25A10 SLC25A11 SLC25A13 SLC25A3 SLC25A4 SLC25A5 SLC25A6 SLC27A4 SLC35E1 SLC38A2 SLC3A2 SLC7A5 SLFN11 SLIRP SLK SMAP1 SMARCA4 SMARCA5 SMARCC1 SMARCD2 SMARCE1 SMC1A SMC2 SMC3 SMC4 SMC5 SMCHD1 SMNDC1 SMPD4 SMU1 SND1 SNIP1 SNRNP200 SNRNP27 SNRNP40 SNRNP70 SNRPA SNRPA1 SNRPB2 SNRPC SNRPD1 SNRPD2 SNRPD3 SNRPE SNRPF SNTB2 SNU13 SNW1 SNX2 SON SPART SPCS2 SPCS3 SPEN SPIN1 SPTAN1 SPTBN1 SPTBN2 SPTLC1 SQLE SQSTM1 SRBD1 SREK1 SREK1IP1 SRM SRP14 SRP68 SRP72 SRPRA SRPRB SRRM1 SRRM2 SRRT SRSF1 SRSF10 SRSF11 SRSF2 SRSF3 SRSF4 SRSF5 SRSF6 SRSF7 SRSF9 SSB SSBP1 SSR3 SSR4 SSRP1 STAT1 STAT3 STAU1 STAU2 STIP1 STK26 STK39 STK4 STOML2 STRAP STT3A STUB1 STX18 SUB1 SUCLA2 SUGP2 SUGT1 SUMO1 SUMO2 SUPT16H SURF6 SUV39H1 SUV39H2 SYNCRIP TAB2 TAF15 TAF2 TARS1 TARS2 TASOR TBC1D15 TBC1D4 TBCB TBCD TBK1 TBL3 TCERG1 TCOF1 TCP1 TECR TEX10 TFAM TFB1M TFB2M TFG TFIP11 TFRC THOC1 THOC2 THOC3 THOC6 THOP1 THRAP3 THUMPD3 TIAL1 TIGAR TIMELESS TIMM50 TIPRL TJP1 TK1 TKT TLE3 TM9SF3 TMA16 TMED10 TMED2 TMED9 TMEM109 TMEM126A TMEM161A TMEM259 TMEM263 TMEM33 TMEM43 TMPO TMX1 TNPO1 TNPO2 TOMM22 TOMM40 TOMM70 TOP1 TOP2A TOP2B TOPBP1 TOR1AIP1 TP53 TPM3 TPR TPX2 TRA2B TRAFD1 TRAP1 TRIB1 TRIM25 TRIM28 TRIM32 TRIM65 TRIP12 TRIP13 TRMT1 TRMT10C TRMT112 TRMT1L TRNT1 TSFM TSG101 TSLIG3A TSLIG3B TSR1 TTC1 TTC4 TTF2 TTK TTLL12 TUBA1B TUBA1C TUBA4A TUBB TUBB2B TUBB4A TUBB4B TUBB6 TUBB8 TUBGCP2 TUBGCP3 TUBGCP4 TUFM TUT4 TXLNA TXLNG TXN TXNDC12 TXNDC5 TXNL1 TXNRD1 U2AF1 U2AF2 U2SURP UBA1 UBA2 UBA6 UBAP2 UBAP2L UBE2C UBE2L3 UBE2S UBE3C UBL4A UBQLN2 UBQLN4 UBR4 UBR5 UBTF UBXN1 UCHL1 UCHL5 UCK2 UCKL1 UFL1 UFSP2 UGDH UGGT1 UHRF1 UMPS UNC45A UPF1 UQCRC1 UQCRC2 UQCRQ URB1 USO1 USP1 USP10 USP11 USP14 USP15 USP19 USP24 USP5 USP7 USP9X UTP11 UTP14A UTP15 UTP18 UTP20 UTP3 UTP4 UTP6 VAPA VAPB VARS1 VAT1 VBP1 VCP VDAC1 VDAC2 VDAC3 VIM VPS26A VPS28 VPS35 VPS37A VPS37B VPS4A VRK1 WAPL WARS1 WDCP WDR11 WDR12 WDR18 WDR3 WDR36 WDR41 WDR43 WDR46 WDR48 WDR5 WDR6 WDR74 WDR75 WDR77 WRNIP1 WSB1 WTAP XAB2 XPO1 XPO5 XPO7 XPOT XRCC5 XRCC6 XRN1 XRN2 YARS1 YBX1 YBX3 YEATS4 YLPM1 YME1L1 YRDC YTHDC1 YTHDC2 YTHDF1 YTHDF2 YWHAB YWHAE YWHAH YWHAQ YWHAZ YY1 ZC3H11A ZC3H15 ZC3H7B ZC3HAV1 ZC3HAV1L ZC3HC1 ZCCHC12 ZCCHC17 ZFR ZMPSTE24 ZNF207 ZNF280C ZNF326 ZNF507 ZNF512 ZNF622 ZNF638 ZNHIT6 ZRANB2 ZYX
